Paper: PMC10995873
Gene lists read by software from the paper's tables and supplementary files (Rummagene). Names were converted to human gene symbols, whatever the organism studied; row order is not kept.

Column: main.nxml-Table_3-Genes
Genes (5): SOD1 GCLC GCLM NQO1 HMOX1
